Paper: PMC12384902
Gene lists read by software from the paper's tables and supplementary files (Rummagene). Names were converted to human gene symbols, whatever the organism studied; row order is not kept.

Column: medi-104-e44022.nxml-Table_2-Degree; medi-104-e44022.nxml-Table_2-Closeness; medi-104-e44022.nxml-Table_2-MNC
Genes (10): S100A12 CCL20 CXCL10 LCN2 MMP9 CXCL1 LTF CXCR2 CXCL13 CXCL9

Column: medi-104-e44022.nxml-Table_2-EPC
Genes (10): CXCL10 S100A12 CXCL1 LCN2 CXCL9 CXCR2 MMP9 CCL20 S100A9 CXCL13

Column: medi-104-e44022.nxml-Table_2-MCC
Genes (10): CXCL13 CXCL10 LCN2 CXCR2 CXCL9 CCL18 MMP9 CCL20 CXCL1 S100A12

Column: medi-104-e44022.nxml-Table_3-Key_TF
Genes (6): IRF1 STAT1 SP1 CEBPD NFKB1 RELA
